Paper: PMC6127261
Gene lists read by software from the paper's tables and supplementary files (Rummagene). Names were converted to human gene symbols, whatever the organism studied; row order is not kept.

Column: 41598_2018_31802_MOESM2_ESM.xlsx-Table_S1-Supplementary_Table_S1_Candidate_genes_near_significant_EigenGWAS_with_PC1_as_phenotype
Caption: Ensembl genes located near the significant SNPs of the EigenGWAS for PC1 (Supplementary Table **S1**)  Table S1
Genes (155): EBPL NCEH1 CXCL13 LRFN5 KLHDC8B PLPPR1 CYP2U1 FAM78A CLIC6 SPMIP9 ANXA4 GLYR1 B3GNT5 ZDHHC19 IL1R2 GAS6 INPP5B NCK2 MYO10 DERA ZSWIM3 KCTD6 GFRA1 MAP4K4 POLR2M DHX15 NCALD DDHD1 FAM3D MRPL28 ZNF213 MCRIP2 RASA3 PXK SLC35F4 SVIL RHOJ OLFML3 ATF4 SLC15A5 RBM46 DUSP10 PHKG1 STX1B GPHB5 SYNE2 ZNF706 SERPINI1 SWAP70 PLCG1 KLHL42 IGF1R SLC28A2 LTF RTP3 YPEL5 COXFA4L3 SLC35H1 CCDC70 JCAD SSTR3 MCEE DCUN1D2 SPRED1 USP4 DGUOK PICK1 FAM163B CCNL1 IQCJ-SCHIP1 LAMP3 CLDN14 CISD1 PRKCI ASAP2 MRPL46 GTF3C4 SLC9A2 KLF13 DDX31 MIMS2 SKIL TPRG1 HES6 PDHB TSLIG3B STK24 RUNX1 TCL1A AQP9 TFRC VEPH1 TMEM114 SDR16C5 RESF1 ARL11 GRB10 GOLIM4 LYG2 SEC61B LGALS2 SYNGR3 CACNA1E CRAMP1 BMP6 GAP43 SLC66A1 SP8 METRN LARP6 IL1R1 CDH22 RAC3 FOXO1 PKD1 KIRREL3 NTNG2 SELENOS LDAH C3orf18 SIDT1 VCP SUCLG1 POLR3H PARD6B OR1F1 RPS19BP1 MKRN3 CACNA2D2 SHROOM3 MBD2 PAPOLA RCAN1 MATN4 PRICKLE2 ARMC5 IL33R RAPGEF2 LBH CFAP20DC POP1 AGPAT4 GHSR CORIN SCARB2 AXIN1 THBS1 SETX RHOT2 CCDC71 PRSS41 LMO3 SLC22A3 DBH TXNDC9

Column: 41598_2018_31802_MOESM6_ESM.xlsx-Table_S5-Supplementary_Table_S5_Candidate_genes_near_significant_Fst_among_Chinese_pig_populations
Caption: breeds. A total of 75 genes were identified near significant Fst signals (Supplementary Table **S5**)  Table S5
Genes (40): KIT NOM1 EN1 SDK2 GATA3 RPL13 SYK DPEP1 JPH3 DPP10 RRP12 UBTD1 EDNRB RBM33 NCS1 PHF21B HMCN2 INSIG1 LRRC74A SLIT1 PARD3 PIK3AP1 TDRD9 MGAT5 HSPA12A TRHR TAF3 ZAN ENO4 CEP170B PRKCQ CNTNAP5 SLC12A9 MAP3K8 PPID KCNK5 ZFPM2 EPB41L3 VASH1 SYBU

Column: 41598_2018_31802_MOESM11_ESM.xlsx-Table_S10-Unnamed_5
Caption: (GO:0019233)”). The second significant GO term enriched by genes introgressed from HD (Supplementary Table **S10**)  Table S10
Genes (19): CHI3L1 MYOC CHMP4B PIAS3 ASIP GJA5 SPTLC3 CHIT1 NCF4 PPP1R26 FOXL2 ATG12 DRC4 AHCY MBIP SLCO3A1 NFKBIA PAEP XRN2

Column: 41598_2018_31802_MOESM4_ESM.xlsx-Table_S3-Supplementary_Table_S3_Candidate_genes_near_significant_EigenGWAS_with_PC3_as_phenotype
Caption: coat colour-related gene EDNRB82 was identified near significant signals on chromosome 11 (Supplementary Table **S3**)  Table S3
Genes (126): TRIM36 TOR1B MGMT MSRA RRP12 GRK7 R3HDML DUSP10 SYNE3 INSIG1 RBP1 PFKFB3 ZFPM2 FAM151B RABIF DNAH8 MAFB PFKL ESRRG BARHL1 PIK3AP1 RBM33 SLC35G1 SDK2 MATN4 GATA3 SLC35G2 PRKAR1A RBM24 CAPN7 NCK1 ITGA3 ABL1 KCNMB1 CLIC6 LAMB1 ACMSD CUL2 ZNF622 EN1 DDX31 ZRANB3 HS3ST2 JPH3 ENTPD4 UBTD1 SYK CLSTN2 ZNF648 PCCB ST3GAL4 BLCAP WIPI1 RAB23 PARD3 NTMT1 TAF3 GLUL CH25H NCS1 SRC TWIST1 APP SH3BP5 MAP3K8 BDKRB2 ERI3 SLCO3A1 PAPOLA JCAD CXCR4 FITM2 RCAN1 CACNA1E AIRE PRKCQ RBM46 SLC46A2 LGI1 PRDM12 MYC WDR5 SERPINB6 MYO10 RALGPS1 CLMN DPP10 RBL1 ARL15 TRHR CNTNAP5 AARD CMIP BLOC1S5 SYBU MYCBP2 LRAT EDNRB FBXL7 GDPD5 ALOX5AP MSL2 HMCN2 MEDAG ISM1 KCNK5 GK2 SLIT1 NOM1 GRHL2 DICER1 DLX3 GINS3 PAQR3 TENM2 MGAT5 FOXE3 PATE2 C2orf76 OXNAD1 DEFB123 DDX18 ZNF395 VRK1 NCALD DMXL1
